Source: Rummagene, which extracts columns of genes from supplementary tables. Genes are given as human symbols even where the study used another organism, and not in the table's order.

Genes (19): APEX2, ATRX, BRCC3, CETN2, CUL4B, FANCB, HUWE1, KLHL15, MORF4L2, NONO, POLA1, RADX, RNF113A, RPA4, SMC1A, TREX2, UBE2A, USP51, WAS
Column: v1.xml-Table_1-Gene_symbol

Paper: PMC8860147
